Gene lists read by software from the paper's tables and supplementary files (Rummagene). Names were converted to human gene symbols, whatever the organism studied; row order is not kept.

Genes (13): TUG1, PPP1R12B, TBX1, SNAI1, CCNA2, COL1A1, CPEB3, CCND1, JMJD1C, FOXD1, FERMT2, IL6, SACK1F
Column: 41598_2024_Article_76321.nxml-Table_1-Target_gene

Genes (5): KCNK5, BCL11B, ZBTB16, SFN, AR
Column: 41598_2024_Article_76321.nxml-Table_2-Target_gene

Genes (8): COL3A1, FZD4, ESCO2, COL10A1, ORC6, KNL1, PPP1R12B, CCNB1
Column: 41598_2024_Article_76321.nxml-Table_3-miRNA

Paper: PMC11549395
